Paper: PMC7494535
Gene lists read by software from the paper's tables and supplementary files (Rummagene). Names were converted to human gene symbols, whatever the organism studied; row order is not kept.

Column: v1.xml-Table_1-Gene_Target
Genes (7): PER1, CRY2, PER2, BMAL1, CLOCK, GAPDH, CRY1
